Paper: PMC6558085
Gene lists read by software from the paper's tables and supplementary files (Rummagene). Names were converted to human gene symbols, whatever the organism studied; row order is not kept.

Column: main.nxml--Gene
Caption: We used nine independent B12 variants as instrumental variables (**Table 3**)  Summary of selected instrumental variablesTCN2MUTCUBNMMAACD320TCN1ABCD4CLYBLFUT2
Genes (9): TCN1, CD320, CUBN, MMAA, FUT2, MMUT, TCN2, CLYBL, ABCD4
